Paper: PMC8416093
Source: Rummagene, which extracts columns of genes from supplementary tables. Genes are given as human symbols even where the study used another organism, and not in the table's order.

Column: Table_7.xlsx-Healthy_controls-Unnamed_2
Caption: each individual healthy control and SLE patient involved in this study, are presented in **Supplementary Table 7**  Click here for additional data file
Genes (32): ACRBP, ADAM2, CRISP2, CT45A1, CTCFL, DDX43, DDX53, DKKL1, FATE1, FMR1NB, FTHL17, HORMAD1, ID1, KDM5B, KNL1, LDHC, LEMD1, LIPI, LUZP4, MAGEC2, MORC1, NXF2, PAGE5, PRSS50, SAGE1, SLCO6A1, SPA17, SPO11, TAF7L, TEX15, TFDP3, TPTE
